Gene lists read by software from the paper's tables and supplementary files (Rummagene). Names were converted to human gene symbols, whatever the organism studied; row order is not kept.

Genes (184): ACKR3, ADRB2, AMPD3, APOBEC3G, ATF3, ATP2B1, BCL2A1, BCL3, BDKRB1, BDKRB2, BID, BIRC3, BMP2, BST2, BTG2, BTN3A3, C1QTNF1, CCL2, CCL20, CCL5, CCL7, CCN1, CCN2, CCNL1, CD44, CD83, CEBPD, CFB, CLDN1, CSF1, CSF2, CSF3, CXCL1, CXCL2, CXCL3, CXCL5, CXCL6, CXCL8, DDIT4, DIO2, DUSP1, DUSP2, DUSP5, DUSP6, EFNA1, EGR1, EGR2, EGR3, ELF3, EPHA2, ETS1, ETV1, F3, FAM110B, FGF2, FGF5, FOS, FOSB, FOSL1, GADD45B, GAS1, GBP1, GBP2, GCH1, GEM, GFPT2, HBEGF, HERC5, HES1, ICAM1, ICAM4, ID1, IER2, IER3, IFI35, IFI44, IFI6, IFIH1, IFIT3, IL15RA, IL1A, IL1B, IL32, IL6, IL7R, INHBA, IRF1, ISG15, ISG20, JUN, JUNB, KLF6, KLF9, KYNU, LIF, LRIG1, LRRN3, MAFF, MAP3K8, MMP10, MMP12, MSC, MX1, MX2, NAB1, NAMPT, NEDD9, NFKB1, NFKB2, NFKBIA, NFKBIE, NINJ1, NKX3-1, NOCT, NR4A2, NRP2, NUAK2, OLR1, PDE4B, PDLIM4, PDPN, PHLDA1, PIM1, PIM2, PLAU, PLD1, PLK3, PMAIP1, POMZP3, PPP1R15A, PTGER4, PTGES, PTGS2, PTX3, RARRES1, RCAN1, REL, RELB, RGS2, RGS4, RIPK2, RNF19B, RRAD, RTP4, SAMD4A, SAT1, SDC4, SERPINA3, SLC12A7, SLC25A37, SLC2A6, SLC39A14, SLC43A3, SOCS2, SOCS3, SOD2, SPRY2, SPRY4, SUSD6, TDO2, TMEM140, TNC, TNF, TNFAIP2, TNFAIP3, TNFAIP6, TNFAIP8, TNFRSF11B, TNFRSF9, TNFSF18, TNIP1, TRAF1, TRIB1, TWIST1, TXNIP, UBD, UBE2L6, USP18, VCAM1, WTAP, ZC3H12A, ZFP36, ZFP36L1, ZNF267
Column: pone.0020560.s004.xls-Supplemental_Table_S1-HUGO_Gene_Symbol
Caption: **Table S1**  Target genes with microarray expression data. This spreadsheet contains replicate-combined intensities for the full list of 190 unique, differentially expressed genes (see Materials and Methods, Microarray Analysis and Data Processing) from the microarray data of the amnion mesenchymal cells (AMCs). Column 1 indicates the HUGO gene symbol of the gene. Column 2 indicates the NCBI Entrez Gene ID. Column 3 provides the description of the gene, as based on the Affymetrix Human Genome GeneChip annotation file. Columns 4 through 6 indicate the average log2 intensity observed across three replicate experiments of vehicle control samples (Column 4), and AMCs treated with IL-1β for 1 h (Column 5) or 8 h (Column 6).(XLS)  Click here for additional data file

Genes (14): CTCF, E2F1, INSM1, IRF2, NFKB1, NFYA, PLAG1, REL, RELA, RREB1, SOX9, SP1, SRF, TBP
Column: pone.0020560.s007.xls-Supplemental_Table_S4-TF_NAME
Caption: **Table S4**  Pscan results of transcription factor binding motif enrichment analysis using predicted non-NF-κB response genes from the AMC dataset. Column 1 contains the names of JASPAR transcription factor matrices and column 2 contains the JASPAR matrix identification numbers. Column 3 contains the z-scores for each matrix as calculated with the z-test. The matrices are ranked by their p-value (column 4) that reflects the probability of having the same result by chance. Only matrices with p-values of less than 0.05 were considered to be potentially significant. Columns 5 through 8 contains the sample statistics for the input reference sequence mRNA accession numbers for the genes (see Materials and Methods, Transcription Factor Binding Motif Enrichment Analysis) including average score in the input set (column 5) compared to the background mean (column 6) and standard deviation (column 7), along with input sample size (column 8).(XLS)  Click here for additional data file

Genes (48): AR, ESR1, ESR2, ESRRA, ESRRB, ESRRG, HNF4A, HNF4G, NR0B1, NR0B2, NR1D1, NR1D2, NR1H2, NR1H3, NR1H4, NR1I2, NR1I3, NR2C1, NR2C2, NR2E1, NR2E3, NR2F1, NR2F2, NR2F6, NR3C1, NR3C2, NR4A1, NR4A2, NR4A3, NR5A1, NR5A2, NR6A1, PGR, PPARA, PPARD, PPARG, PPARGC1A, RARA, RARB, RARG, RORA, RORB, RORC, RXRA, RXRB, RXRG, THRA, THRB
Column: pone.0020560.s008.xls-Supplemental_Table_S5-Gene_Symbol
Caption: **Table S5**  Nuclear receptor expression in amnion mesenchymal cells. Column 1 indicates the HUGO gene symbol for nuclear receptors with probe sets represented on the Affymetrix GeneChip Human Genome U133A 2.0 Array used in this study. Column 2 provides the description of the gene. Column 3 indicates the expression level of the nuclear receptor based on the average log2 expression across all amnion mesenchymal cell (AMC) samples and replicates used in this study (column 5). Nuclear receptors with mean log2 expression values greater than the noise cut off value of 6 (see Materials and Methods, Microarray Analysis and Data Processing) were considered to be above noise (detectable mRNA expression), those with expression levels between 5.5 and 6 were considered to be borderline, and those with values below 5.5 were considered to be indistinguishable from background noise. Column 4 lists the evidence for the levels of expression of the nuclear receptors in AMCs. For peroxisome proliferator-activated receptor gamma and progesterone receptor, immunoblotting data (not shown) confirmed that the expression of these receptors was relatively deficient in AMCs when compared to cell lysates (differentiated 3T3-L1 mouse adipocytes and T47D human breast cancer cells, respectively) exhibiting positive expression.(XLS)  Click here for additional data file

Genes (15): CEBPA, CTCF, INSM1, NFKB1, PLAG1, REL, RELA, SOX10, SOX9, SP1, SPIB, SRF, STAT1, TBP, TFAP2A
Column: pone.0020560.s006.xls-All_upregulated_at_1_or_8hr-TF_NAME
Caption: **Table S3**  Transcription factor binding motif enrichment analysis for the AMC dataset of genes upregulated at 1 h or 8 h, as analyzed using Pscan. Column 1 contains the names of JASPAR transcription factor matrices and column 2 contains the JASPAR matrix identification numbers. Column 3 contains the z-scores for each matrix as calculated with the z-test. The matrices are ranked by their p-value (column 4) that reflects the probability of having the same result by chance. Only matrices with p-values of less than 0.05 were considered to be potentially significant. Columns 5 through 8 contains the sample statistics for the input reference sequence mRNA accession numbers for the 169 genes (see Materials and Methods, Transcription Factor Binding Motif Enrichment Analysis) including average score in the input set (column 5) compared to the background mean (column 6) and standard deviation (column 7), along with input sample size (column 8).(XLS)  Click here for additional data file

Genes (185): ACKR3, ADRB2, AMPD3, APOBEC3G, ATF3, ATP2B1, BCL2A1, BCL3, BDKRB1, BDKRB2, BID, BIRC3, BMP2, BST2, BTG2, BTN3A3, C1QTNF1, CCL2, CCL20, CCL5, CCL7, CCN1, CCN2, CCNL1, CD44, CD83, CEBPD, CFB, CLDN1, CSF1, CSF2, CSF3, CXCL1, CXCL2, CXCL3, CXCL5, CXCL6, CXCL8, DDIT4, DIO2, DRAM1, DUSP1, DUSP2, DUSP5, DUSP6, EFNA1, EGR1, EGR2, EGR3, ELF3, EPHA2, ETS1, ETV1, F3, FAM110B, FGF2, FGF5, FOS, FOSB, FOSL1, GADD45B, GAS1, GBP1, GBP2, GCH1, GEM, GFPT2, HBEGF, HERC5, HES1, ICAM1, ICAM4, ID1, IER2, IER3, IFI35, IFI44, IFI6, IFIH1, IFIT3, IL15RA, IL1A, IL1B, IL32, IL6, IL7R, INHBA, IRF1, ISG15, ISG20, JUN, JUNB, KLF6, KLF9, KYNU, LIF, LRIG1, LRRN3, MAFF, MAP3K8, MMP10, MMP12, MSC, MX1, MX2, NAB1, NAMPT, NEDD9, NFKB1, NFKB2, NFKBIA, NFKBIE, NINJ1, NKX3-1, NOCT, NR4A2, NRP2, NUAK2, OLR1, PDE4B, PDLIM4, PDPN, PHLDA1, PIM1, PIM2, PLAU, PLD1, PLK3, PMAIP1, POMZP3, PPP1R15A, PTGER4, PTGES, PTGS2, PTX3, RARRES1, RCAN1, REL, RELB, RGS2, RGS4, RIPK2, RNF19B, RRAD, RTP4, SAMD4A, SAT1, SDC4, SERPINA3, SLC12A7, SLC25A37, SLC2A6, SLC39A14, SLC43A3, SOCS2, SOCS3, SOD2, SPRY2, SPRY4, SUSD6, TDO2, TMEM140, TNC, TNF, TNFAIP2, TNFAIP3, TNFAIP6, TNFAIP8, TNFRSF11B, TNFRSF9, TNFSF18, TNIP1, TRAF1, TRIB1, TWIST1, TXNIP, UBD, UBE2L6, USP18, VCAM1, WTAP, ZC3H12A, ZFP36, ZFP36L1, ZNF267
Column: pone.0020560.s005.xls-Supplemental_Table_S2-HUGO_Gene_Symbol
Caption: **Table S2**  The temporal transcriptional response of amnion mesenchymal cells to cytokine challenge. The significantly differentially expressed, unique genes (see Materials and Methods, Microarray Analysis and Data Processing) sampled at 0, 1, and 8 h following 10 ng/ml of IL-1β treatment were separated into 5 significantly represented profiles using STEM. The table is ordered by STEM profile (as illustrated in Figure 1C), then alphabetically by HUGO gene symbol. The 39 genes that did not fit into the top 5 profiles are listed as unassigned for their profile status. Column 1 indicates the HUGO gene symbol of the gene. Column 2 indicates the NCBI Entrez Gene ID. Column 3 contains the Affymetrix probeset(s) for the gene. Column 4 lists the profile for the gene while column 5 shows the coloring of the profile as shown in Figure 1C. Column 6 contains a description of the profile. Column 7 is the profile ID as given by the STEM software during analysis. Columns 8 through 10 indicates the STEM adjusted values of level of expression at 0 (column 8), 1 (column 9), and 8 h (column 10) post IL-1β treatment.(XLS)  Click here for additional data file

Paper: PMC3107214
